Paper: PMC7618676
Source: Rummagene, which extracts columns of genes from supplementary tables. Genes are given as human symbols even where the study used another organism, and not in the table's order.

Column: 44318_2025_631_MOESM2_ESM.xlsx-Macaque-MOV10L1; 44318_2025_631_MOESM2_ESM.xlsx-Mouse-MOV10L1; 44318_2025_631_MOESM2_ESM.xlsx-Rabbit-MYBL1; 44318_2025_631_MOESM2_ESM.xlsx-Cow-MOV10L1; 44318_2025_631_MOESM2_ESM.xlsx-Horse-MOV10L1; and 1 more
Genes (27): TPR, DNMT1, FKBP6, TDRD6, PLD6, MOV10L1, RNF17, MYBL1, TEX15, SPIN1, TDRD7, TDRD9, PNLDC1, GTSF1, HENMT1, TDRD1, GPAT2, TDRD5, SPOCD1, PIWIL1, DDX4, TDRD12, DIDO1, ASZ1, MAEL, TDRKH, PHF3

Column: 44318_2025_631_MOESM2_ESM.xlsx-Marmoset-MOV10L1
Genes (26): SPOCD1, MOV10L1, TDRD6, TDRKH, TDRD7, ASZ1, FKBP6, DIDO1, TDRD1, RNF17, TPR, DNMT1, SPIN1, TDRD9, MYBL1, PLD6, TDRD12, DDX4, TEX15, MAEL, PNLDC1, GTSF1, PIWIL1, HENMT1, TDRD5, PHF3

Column: 44318_2025_631_MOESM2_ESM.xlsx-Megabat-MYBL1
Genes (24): PHF3, PNLDC1, DNMT1, MOV10L1, TDRD5, FKBP6, MAEL, GTSF1, ASZ1, HENMT1, TEX15, SPIN1, GPAT2, SPOCD1, TDRD1, DDX4, RNF17, TPR, PIWIL1, TDRKH, TDRD7, PLD6, TDRD6, TDRD12

Column: 44318_2025_631_MOESM2_ESM.xlsx-Shrew-MOV10L1
Genes (26): MYBL1, RNF17, TEX15, GTSF1, TDRD12, TDRD1, TDRD9, PLD6, SPOCD1, DIDO1, SPIN1, TDRKH, TDRD6, HENMT1, TDRD7, MAEL, PHF3, PNLDC1, ASZ1, GPAT2, PIWIL1, FKBP6, DDX4, TDRD5, TPR, DNMT1

Column: 44318_2025_631_MOESM2_ESM.xlsx-Platypus-MYBL1
Genes (18): DNMT1, PNLDC1, ASZ1, TPR, TDRKH, TDRD12, FKBP6, MYBL1, TDRD1, PIWIL1, TDRD5, GTSF1, PLD6, MAEL, TDRD9, DDX4, PHF3, MOV10L1

Column: 44318_2025_631_MOESM2_ESM.xlsx-Chicken-MOV10L1
Genes (25): HENMT1, TDRD12, TPR, TDRD9, TDRD1, TDRD6, ASZ1, RNF17, TDRD7, TDRD5, PHF3, FKBP6, GTSF1, DDX4, DIDO1, SPIN1, PLD6, GPAT2, PIWIL1, MAEL, MOV10L1, TDRKH, PNLDC1, DNMT1, MYBL1

Column: 44318_2025_631_MOESM2_ESM.xlsx-Zebra_finch-MOV10L1
Genes (20): TDRD6, TDRD7, PNLDC1, ASZ1, MAEL, TDRD5, TDRD12, TDRD1, PHF3, DNMT1, HENMT1, MYBL1, DIDO1, RNF17, PIWIL1, DDX4, SPIN1, FKBP6, TDRD9, TPR

Column: 44318_2025_631_MOESM2_ESM.xlsx-American_alligator-MOV10L1
Genes (23): TDRD1, TDRD9, PNLDC1, TPR, PLD6, MAEL, TDRD5, DNMT1, GPAT2, HENMT1, TDRD6, MYBL1, TDRKH, TEX15, FKBP6, PIWIL1, PHF3, SPOCD1, DDX4, ASZ1, DIDO1, TDRD12, RNF17

Column: 44318_2025_631_MOESM2_ESM.xlsx-Turtle-MYBL1
Genes (22): TDRD6, MAEL, TDRD5, TDRD1, PIWIL1, HENMT1, TDRKH, DIDO1, TEX15, MOV10L1, FKBP6, TPR, RNF17, TDRD9, DNMT1, ASZ1, PHF3, TDRD7, PLD6, PNLDC1, TDRD12, DDX4

Column: 44318_2025_631_MOESM2_ESM.xlsx-Anole-MOV10L1
Genes (26): PNLDC1, TDRD6, PHF3, TPR, TDRD9, SPOCD1, TDRD12, SPIN1, DNMT1, DDX4, MOV10L1, TDRD1, RNF17, TDRKH, MYBL1, TEX15, TDRD5, GPAT2, PLD6, PIWIL1, MAEL, DIDO1, TDRD7, HENMT1, FKBP6, ASZ1

Column: 44318_2025_631_MOESM2_ESM.xlsx-Xenopus-PLD6
Genes (17): TDRD7, DNMT1, TPR, MOV10L1, TDRD6, FKBP6, MYBL1, ASZ1, TDRD12, TDRD5, DIDO1, TEX15, TDRKH, PHF3, SPIN1, GTSF1, DDX4

Column: 44318_2025_631_MOESM2_ESM.xlsx-Axolotl-MYBL1
Genes (25): TEX15, MYBL1, DDX4, PNLDC1, FKBP6, SPIN1, DNMT1, TDRD7, TDRD12, TDRD1, PHF3, PIWIL1, TDRD6, MAEL, HENMT1, PLD6, TDRKH, GTSF1, DIDO1, MOV10L1, TPR, ASZ1, TDRD9, RNF17, GPAT2

Column: 44318_2025_631_MOESM2_ESM.xlsx-Coelacanth-MOV10L1
Genes (23): ASZ1, MAEL, TDRKH, SPIN1, PLD6, TDRD1, DDX4, PNLDC1, DIDO1, FKBP6, DNMT1, PIWIL1, MYBL1, RNF17, TPR, PHF3, HENMT1, TDRD7, SPOCD1, TDRD5, GTSF1, TDRD9, TDRD6

Column: 44318_2025_631_MOESM2_ESM.xlsx-Spotted_gar-MYBL1
Genes (16): TDRD6, TDRKH, HENMT1, FKBP6, PHF3, MOV10L1, DNMT1, PLD6, ASZ1, DDX4, GPAT2, DIDO1, TDRD9, TDRD1, PIWIL1, MYBL1

Column: 44318_2025_631_MOESM2_ESM.xlsx-Zebrafish-RNF17
Genes (20): DNMT1, GPAT2, TDRD12, TEX15, PHF3, TDRD1, FKBP6, TDRD5, HENMT1, DDX4, ASZ1, SPIN1, MYBL1, RNF17, TDRD6, PIWIL1, PLD6, TDRD9, TDRKH, DIDO1

Column: 44318_2025_631_MOESM2_ESM.xlsx-Elephant_shark-MOV10L1
Genes (21): DNMT1, TPR, GPAT2, PIWIL1, GTSF1, TDRD9, TDRD6, MAEL, PHF3, DIDO1, DDX4, RNF17, TDRD7, PLD6, MOV10L1, TEX15, SPIN1, FKBP6, ASZ1, MYBL1, HENMT1
